Paper: PMC13661941
Gene lists read by software from the paper's tables and supplementary files (Rummagene). Names were converted to human gene symbols, whatever the organism studied; row order is not kept.

Column: Table2.xlsx-Table_S2-Gene_symbol
Genes (232): ACKR1, AGT, AHR, AIM2, AKT1, ANXA1, ARF1, ARID1A, ARID1B, ASF1A, ATF6, BACH1, BACH2, BCL2, BIN1, BLNK, BNIP3L, BRAF, BRD7, BST2, BTG2, BTLA, CARF, CASP2, CCL4, CCL5, CCND1, CCR7, CD14, CD200, CD27, CD276, CD28, CD40LG, CD44, CD69, CDKN1A, CDKN2A, CDKN2AIP, CEACAM1, CHD5, CLCA2, CPEB1, CST7, CTLA4, CXCL1, CXCL10, CXCL13, CXCL9, CXCR2, DDB2, DDIT4, DGKZ, DHCR24, DMTF1, DPP4, E2F7, EGR2, EIF2AK2, ENTPD7, EP300, ERVW-1, ETS1, ETS2, FANCD2, FASN, FOS, FOXO1, FOXP1, FOXP3, FYB1, GATA4, GDF15, GNAS, GNG11, GNLY, GZMB, HBP1, HIRA, HMGA1, HMGA2, HMOX1, HOPX, HRAS, ICAM1, ICOS, IER2, IFIT1, IFIT2, IFIT3, IFITM3, IFNG, IGFBP3, IGFBP5, IGFBP7, IKZF1, IKZF2, IL10, IL12A, IL12B, IL1R1, IL1RN, IL2RA, IL33, IL6, IL6ST, IL7R, ING2, IRF1, ISG15, ITGA2, ITPR1, ITPR2, ITPR3, ITSN2, JUN, JUNB, JUND, KAT5, KCNA1, KEAP1, LATS2, LEF1, LGMN, LTB, MAP2K2, MAP3K5, MAPK1, MAPK14, MAPKAPK5, MCU, MEN1, MME, MMP7, MOS, MX1, MX2, MXD4, MYB, MYC, NCAPH2, NDST2, NEK4, NF2, NKG7, NOTCH1, NOX1, NOX4, NQO1, NR4A1, NRAS, OAS1, OAS2, OAS3, OGT, PAK2, PBRM1, PDCD1, PDCD10, PDGFB, PI4KB, PIM1, PIN1, PLA2G2A, PLA2G2D, PLA2R1, PLAT, PLAUR, PML, POU5F1, PPARG, PRF1, PRKCD, PRKD1, PTGES, PTGS2, RAF1, RAP1GAP, RARB, RB1, RBPJ, REL, RETNLB, RIPOR2, RNASEL, ROMO1, S100A8, SCARB1, SELL, SERPINE1, SFRP1, SIAH1, SLAMF6, SLC13A3, SLC31A2, SLC5A2, SMAD3, SMURF2, SOCS1, SPHK1, SPI1, SPOP, STAG2, STAT1, STAT3, STAT5A, TBX21, TCF12, TCF3, TCF7, TIGIT, TIRAP, TLR10, TLR2, TNFRSF12A, TNFRSF18, TNFRSF1B, TNFSF15, TOP1, TOX, TOX2, TP53BP2, TP53INP1, TP63, TRIM28, TXNIP, VCAN, WNT16, XAF1, XCL1, XCL2, ZEB1
